Gene lists read by software from the paper's tables and supplementary files (Rummagene). Names were converted to human gene symbols, whatever the organism studied; row order is not kept.

Genes (46): ACTA1 ACTA2 AIF1 C1QA CD2 CD3D CD3G CD79A CFD CKM CLDN5 COL1A1 COXFA4L3 CPA3 DES FBLN1 FCER1G GNLY HPGDS JCHAIN KLRB1 KLRC1 KLRD1 KRT5 KRT6A LUM LYZ MB MCAM MS4A1 MS4A2 MZB1 NCOR2 PECAM1 RGS5 S100A2 SFN SFRP2 SOX18 TAGLN TCAP TNFRSF13C TNFRSF17 TPSAB1 TPSB2 VWF
Column: 41421_2023_532_MOESM6_ESM.xlsx-Supplementary_Table_S5-Unnamed_1
Caption: DN, T, and lamina regions of each ST section (Fig. 1g and Supplementary Table **S5**)  Supplementary Table S5

Genes (11): AOAH APOC1 APOE FOXP3 GPNMB IL2RA LAIR2 NRG1 SORL1 TNFRSF9 TREM2
Column: 41421_2023_532_MOESM6_ESM.xlsx-Supplementary_Table_S5-Unnamed_4
Caption: DN, T, and lamina regions of each ST section (Fig. 1g and Supplementary Table **S5**)  Supplementary Table S5

Genes (14): BMI1 CCND1 CD44 CDH1 FOSL1 GAPDH GLS HIF1A ITGB4 LAMA3 LY6K PMEPA1 TFAP2A TP63
Column: 41421_2023_532_MOESM9_ESM.xlsx-Supplementary_Table_S8-3-Supplementary_Table_S8-3_Primers_for_Real-time_PCR
Caption: MIDI tissue imaging system (3D HISTECH). Antibodies and reagents are listed in Supplementary Table **S8**  Supplementary Table S8

Paper: PMC10011538
